Gene lists read by software from the paper's tables and supplementary files (Rummagene). Names were converted to human gene symbols, whatever the organism studied; row order is not kept.

Genes (45): RALA, LGALS3, PLEC, S100A10, ACTN1, H4C15, TUBA1B, H3C12, SLC29A1, MYADM, IQGAP1, SCRIB, ITGA5, LGALS1, TUBB2B, MYOF, CTNNB1, ANPEP, STOM, FGR, MYH9, H2AX, H2BC13, CTNNA1, NECTIN2, ACTG1, VIM, CTNND1, H3C15, MARCKS, H2AC7, LITAF, ABCC1, INTS8, CD99, RALB, ATP2B4, CD151, B2M, H2BC12L, RAP1B, ESYT1, CD9, MARCKSL1, SLC16A3
Column: 1471-2407-10-206-S4.XLS-Sheet1-Abbreviation_in_interactionf; 1471-2407-10-206-S3.DOC-0-Abbreviation_in_interactionf
Caption: differential proteins are transmembrane proteins, including 3 proteins with more than 10 transmembrane helices (TMHs),**4**  Additional file 4Table S4-The differentially expressed proteins with protein functions  Click here for file

Paper: PMC2880991
